Paper: PMC4598036
Gene lists read by software from the paper's tables and supplementary files (Rummagene). Names were converted to human gene symbols, whatever the organism studied; row order is not kept.

Column: pone.0139676.s001.xlsx-工作表1-kinase_name
Caption: of the selected γ A and γ I for each kinase are listed in **S1 Table**  The selected parameters γ A and γ I for each kinase.(XLSX)  Click here for additional data file
Genes (15): ABL1 ATM CDK2 EGFR FYN GRK2 GSK3B INSR LCK LYN MAPKAPK2 PDK1 PLK1 SRC SYK
